Source: Rummagene, which extracts columns of genes from supplementary tables. Genes are given as human symbols even where the study used another organism, and not in the table's order.

Genes (24): TF STK11 TP53BP1 TP53 CCL11 VWF TLR1 PROS1 PRODH TLR3 CYP11B1 NOTCH4 BCKDHB CACNB2 GCK RB1 CIITA KIRREL3 MLH1 CAT CYBB DMD APBB3 RNASEL
Column: CAS-110-1760-s002.xlsx-Table_S2-Unnamed_119
Caption: clearly belonged to the chromosomal‐stable type, whereas group C showed high chromosomal instability (Figure **S1**)  Click here for additional data file

Genes (565): AGTR2 HS3ST6 AURKB ARHGEF26 CD300E FLACC1 SIGLEC14 TUBA3C WDR7 ANKRD35 CIAO1 PRODH DSCAML1 H1-2 LINGO4 CHD7 DIP2A CCSER1 NOS1 FASTK HLX TUBGCP4 ABLIM3 SMPD4 ATP10D ECE2 CALCB H2AC1 TREM2 DYNC1I2 NOTCH4 ADD3 PET100 NBEAL2 ZZZ3 TAFA2 DNASE2B RECK NIBAN1 RTL3 PRL DTX3 TF BRWD1 RRP1 SOX13 SERAC1 KLF12 CSMD1 NPHP4 LRWD1 FRA10AC1 CELSR1 FRY DNAH17 SEC23A SPATA6 HIVEP3 RPS3 LIPI IQGAP3 SLC2A13 MROH2B LILRB1 SETD2 GNPAT CELF3 GAL LCN2 SDK1 NES SLC9C1 STARD5 ASPRV1 CEBPB DARS1 DEK OR5T3 COLEC12 TP63 ZMYM1 JAKMIP1 TAF3 OR14I1 GPX5 ABCA13 NFKBIA TLR3 CPPED1 BSN TNR GLRX LGR6 SCAMP3 ZSCAN18 EWSR1 MAP2K3 SPAG8 HLA-DQA2 CLEC18A EFCAB5 ITGB5 HLA-DOB RPL26 PCDH1 ITPR2 TLR1 KRT27 FREM2 SYCE1 ABCB11 PUM3 HDAC4 H4C2 COPA ROCK2 FBXO34 TARS1 LRP2BP SLC16A9 ADGRV1 MORN4 MYT1L PPFIBP2 ZNF45 HPS6 RAPGEF6 DHCR24 NLGN2 NPSR1 LYSMD4 PBX1 GDAP2 NF1 BCL9 ADGRB2 BTN2A2 UNC80 UNG RNF213 TP53BP1 BRD2 ZNF518B IGDCC4 AK3 HLA-DOA LY6G6F IGLL1 CFAP97 ITGA9 RNGTT PDE6C SLC35E2B CYP11B1 CASQ2 C3orf38 DCHS2 OR51E2 SLC35B2 RRP12 PLCG1 COL5A3 UIMC1 IMPA2 RNASEL KLHL12 DCHS1 MYBPHL AP3D1 PNPLA3 PPP1R16A SEC16B GGT1 FMO3 TSPAN17 ADAMTS14 PIK3CD TBC1D1 SLFN13 BMERB1 SP8 MFSD6 AMZ1 CXCR4 AGXT HDAC9 STEEP1 MUC16 REM1 PPA1 ARHGEF3 FRAS1 ELP2 FBXL20 OR6C6 HEG1 PLPPR4 SCARB1 MYO18B IMPDH1 NOXA1 LPCAT1 HERC6 DDIAS CPAP POP1 ZNF343 AGAP3 PRSS57 AGL CELSR3 PDSS1 FMO2 EYS HLA-C PROS1 DNAH11 DPYSL3 TECTB BTN2A1 LENG1 DNAJC13 GAB4 TRIT1 DUSP1 JAM2 CCDC74A ITGB2 SYTL5 PMM1 SMTNL2 NEK11 SEC14L1 CFB SUCO COL27A1 MUC3A C4orf33 PPP2R5B ARHGEF28 MBD5 DLG3 OR4A15 MON1B FBXO21 OTOGL VWA7 ARHGEF12 EGR1 ADARB2 OR6C68 COL2A1 ASB15 SOAT1 SPOCK3 TEX14 FCGBP SETBP1 ZSCAN29 C9 POM121L2 BCLAF1 CITED2 SH3TC2 DOCK5 FLT3 CACNA1S KLRC1 ACTL8 LILRA6 COX19 CAT REEP6 IGFN1 NCSTN CFTR VPS13C HLA-B CPAMD8 ZBTB3 PTPRC C1QC DOCK1 ABCA5 RGS12 GRID2 RGL4 OR6C70 KRT25 CMKLR1 COP1 DLX3 HES6 VPS52 ME1 GABRQ CASKIN2 CCL11 FAM186B PIEZO2 DSG2 CFAP69 FAH GAK RAB3IL1 PLXNB2 TRAPPC13 DEFB118 CYP2C18 LYZL1 ROMO1 CFAP47 DDX20 SLC4A2 TAT ZNF672 CES2 VCAN SCFD1 TMEM67 STKLD1 PSMC5 PTCH1 RICTOR FBXO11 DNHD1 TLE5 SETD1B CMYA5 LRP3 RANBP3L HSPA9 RTN1 LAMB3 ITGAE MAMDC4 WDR36 ARID2 HMCN1 FAT4 CFHR1 KALRN FSCB SPRY2 TPX2 STAB1 NOC4L SAMD4A UBA6 SERPINB5 MLH1 PSMD1 INCENP CCHCR1 PLCB3 YME1L1 RGL3 RYR1 OR4E2 CACNA2D2 CFAP44 EPHB6 STK11 FARS2 FAM193A KIF1A BRSK2 MSLN MFAP1 TPTE RAB36 GALNT17 VWF SLC25A15 HSPA12B ZNF229 OR6C1 CSNK1G1 CSF1R DNAH3 FSIP2 SPATA22 AFF1 CIITA ZNF407 LYST BRIP1 ZNF697 ZSCAN26 SORCS1 SGIP1 SLC38A10 SCLT1 CDH6 KIF7 ZNF574 TSBP1 ARSK ITGB8 APBB3 IPO9 KANK2 CYP26B1 BAIAP2L2 SKAP1 ADAMTS16 DIAPH3 ATAD5 H3C3 LHB ADCY10 NSMCE4A CARD9 OR5L1 TRIM36 GLIPR1 HLA-DRA MYO7A GRIP1 NDUFV3 CLDN1 KLHL41 TMEM135 ADAM23 MSR1 OR5L2 ACAN EVC ZSCAN12 TGFBI ATP2B2 ATP8A2 PAX3 TMEM9 CIROZ IFI16 PLOD3 ALS2 STX5 AMBN JPH2 TAF1C CLCA2 SIT1 PFKFB2 ETV3L MYH14 C22orf15 PRKD3 TNS1 SLC25A2 CUL2 HGFAC CD79B MUC13 MET STAT2 ZMAT4 COQ8A DOCK2 PSMA8 TAS2R1 KDM4C CFAP46 TREM1 ANKRD30A NLRP3 ZDHHC2 RGSL1 ITGAX OCA2 ADGB STOX2 PNPT1 MDGA1 CD2AP C4BPA SMC4 FARP1 KIAA1614 HTR2C VDAC2 PLIN4 OR4K15 PGBD1 CNTN2 CD164L2 MAPT SLC52A3 GCNT3 MACROH2A2 ABL1 ANXA3 OR6C75 FEZ2 RGS7 KIRREL3 JAK2 RPS12 CNNM2 NEDD1 ZFHX4 PPT1 TBC1D2B MAGEB3 ABCB10 CIB2 UBASH3A CLIC5 CLIC6 TCF4 TSPAN13 RPGRIP1 PRCP ASCC3 PITRM1 NINJ2 HK3 MYOM2 PAF1 PSG11 UTRN NID1 ABCA10 GGT5 TMEM177 DHX38 USP16 ACACB IRX4 ANP32D APOBEC3G SDC3 COL11A2 TOP3B TAF6L RAVER1 DHX30 NKPD1 NUTM1 ELAPOR2 CDC42BPA SPATA4 ACVR1C TACC2 LIFR CPXM1 ABCD2 KCNH5 CFAP45 KRT24 SGSM1 DNTTIP2 C1orf174 STK32A RTN4RL1 TPH2 TMPRSS2 SAAL1 BTBD8 BTNL2 CNTN4 MEIOB PER2 EGFR
Column: CAS-110-1760-s002.xlsx-Table_S2-Unnamed_142
Caption: clearly belonged to the chromosomal‐stable type, whereas group C showed high chromosomal instability (Figure **S1**)  Click here for additional data file

Genes (1011): TMEM51 PIGU MARK4 EIF3H SLC31A1 HMCN1 SMAD4 CPAP FRA10AC1 LRRC4B BTBD16 RB1 RALGAPA2 ENAM RAPGEF6 KMT2A KCP SASH3 SLITRK1 IDS ZC3H12D CENPT PEAR1 E2F1 ABHD16B FGF1 CHST14 SFSWAP PRDX2 DNM1 MS4A14 SKAP1 SBF2 FFAR1 FIG4 HLA-DPB1 JAK1 CNIH1 FBXW12 DYSF CYP2A6 SLCO1A2 TTC39A KRTAP10-6 MYH2 POC5 DCAF7 CD79B ROBO3 PCDH11X SPTSSA SLC5A1 MPLKIP ERBB2 LEFTY1 PHRF1 RRP9 NACC2 KIFC1 DIP2C FAM110A SLC17A9 TRIM54 DKC1 NID1 BPTF MLNR TRIM37 POLR2A NRXN3 ADCY3 LMO7 OPN5 PTPRF FSCB ALDH3A1 SMC3 DCAF12L2 VEZF1 PLIN4 TSC2 DHX36 PSMB9 PDGFRB SLC43A1 TCHH MAGEA8 DNAH6 ARL15 SCN5A SELP PLXNB1 SIRT2 SIX6 IFT46 HS3ST5 METTL25 TCTN2 RRP12 TMPRSS15 GRIN2B CADM4 CYP2B6 USP54 NXPE3 BSG TAF12 PI4KA SCAMP3 GBA2 CEP41 ATP7B TRIM24 HHIPL2 PTPRC H2AZ2 TUBG1 HOXC11 VWA7 GON4L CXCL3 ZNF81 TSHZ3 RAI1 NEMF TTN PHACTR3 DHX40 DACH1 COX7A1 CPXM1 TANGO2 MANF CACNA1B PTN PSORS1C1 USP7 CCDC88A PLXNB3 IFT80 PAQR8 AIPL1 ICAM5 CHD7 CD300E CCDC178 C1QC CUX1 NCKAP1L MED29 SNAI2 WNK4 BEND4 ELP2 SBNO2 TYRO3 PCNT S1PR2 USP31 HAPLN3 LSMEM2 KLHL36 MLH1 TRIM25 HAUS7 IPPK FRMD4A ZNF711 SLC9C1 P4HA1 EMC10 SMIM7 P2RX6 SREK1 DMRT3 PRPH TSPAN16 UNC80 PPARGC1A RNF19B PCDHA7 CALHM1 TTLL5 NLRP14 VPS52 ADIRF RPL6 ERC1 COPZ1 PAN2 UBA3 ITGA3 AURKB TIE1 MYO3A SEMA4C SLAIN1 COL9A2 AP2M1 OXCT1 GJA10 RPGRIP1 CDH2 MSH6 DENND4B GSAP SMIM20 CACNB1 CD5 CCL11 LRRC8A ASCC3 CYP3A4 YIF1A F13A1 MAP2K3 ESCO2 CD8B ACAP1 TRMT5 INSYN2A SUGP2 UGP2 LARP1B CARMIL1 WDR36 KALRN COL11A1 NIBAN1 H2BC12 ZSCAN29 BEX4 KAT7 ABCD2 BMP1 YTHDF1 MAP3K5 ZNF534 RPUSD1 SHROOM2 HPRT1 SLX4IP PIKFYVE UCP2 PLCG1 DUSP8 USP6NL MAPK13 SARDH EXOC6 CACTIN APOBEC3D DNAH17 HIVEP1 SLITRK2 TRPC4AP UBR5 S100A1 SRSF1 GOLIM4 ADD3 SUGP1 KLHL41 ARF4 FNDC9 MAGEA6 EXOC3L1 ATF6B COL14A1 UPK1B COPB1 FCF1 NTNG1 ACVR2A ANXA3 USH2A NME9 FAM222B KCNG1 ANO10 KLRC1 GRIN2C BCL6 ZNF717 IGDCC3 CSF1R PGAM1 MILR1 ST18 RTF2 EGFR NTN3 WDR88 OR4F6 PRPS1L1 ANKRD60 FBXW10B RECK SMG8 ORC4 HCN2 CMYA5 ZNF839 FANCM ERCC6L2 PHC1 PROKR1 COMMD3 HTR2C USP21 DNAAF6 CMTM2 CD79A RHBDL1 NELFE PTPRG H3C3 CAPN15 JAM2 NEURL2 MYBPC3 RAB6A PPEF1 ANK2 ZNF492 PRRC2A HDLBP PIP4K2B SHANK2 RTCB KRT25 TRPC7 SLC52A3 REEP6 HECTD4 CEP95 PGF PCDHA5 SH3PXD2B BTF3 TNRC6A FAM186B ITGAX CERS4 ALDH1A3 FAM162A CASK RNASE11 ST14 PRIM2 BAK1 TASOR2 CAMK2A YLPM1 TTI1 COG5 ERCC6 FLOT2 KDM4C C2CD5 EMILIN3 ZNF45 RBM4B ACAP3 IGLL1 ZNF385B DIP2A MUC13 CALCB SERPINI2 CCHCR1 ZMYND8 KRR1 SLCO5A1 CNR1 AIFM2 ANKS1A CCSER1 URI1 ZNF76 TRIQK AP3S1 ST6GAL2 WNT2B CFC1 IFT122 PROSER1 WFDC8 S1PR5 DNAJC4 H1-2 CDKL5 STRADB CREBBP CDK5RAP2 RRP8 CCDC88C DAZL NLRP5 BMP4 ASH2L SLC35B3 PREX2 KIF23 DIS3L2 UNG OR2V1 NOXA1 LRCH1 LILRA6 SGSM1 ASTN1 SERPINI1 DNAJC28 KRT86 FUS KDM2B MYCN ZNF830 EXOC4 TTC39B ESX1 PDSS1 SMAD3 EPHB4 DYNC1I2 SNTB1 CTDSPL CLTC ZBTB21 TOX2 RAB5C NPFFR1 MATR3 KIF5B MZT2A OR10A4 KRTAP5-1 BSN LMBRD1 OTOF USB1 DCAF6 MTMR12 RFX6 TNFSF13B LRPPRC ZSCAN18 DOP1A SIMC1 PIH1D1 WDR25 KDM8 ARAP1 SPATA31C1 NECAB2 IFNL2 ADRA1A KDM6A TUBB3 C2CD4A TCAIM UBXN6 CATSPERG PRKD3 ZC3H12B S1PR4 AMER1 MED17 CCNT1 ENOX2 LONRF3 GRHL3 SPEG TACO1 CELSR3 LDOC1 ARAF PNPT1 RRP1B OBI1 CCNB1 DMD HCN1 PROS1 INPP5E FAM219A RBMXL3 SH3RF3 TRIM63 FOXP3 CXCL6 ENKD1 PTPRQ ALS2 SRM CCDC172 CEACAM4 MTARC1 HNRNPR GNAS HSF4 EPHX4 SH3PXD2A MYRF CRTC1 SLC25A13 CCDC175 UCHL1 SAMD4A PDIA3 KCNQ3 ARRB2 UTRN RASEF ITGAL TMEM245 PKN1 TCERG1 TTLL9 SACK1D VWA5A FBXO46 DNMT1 MUL1 SEC16B SERINC3 CHCHD10 COA1 BBOF1 CYTH1 DEPTOR HNRNPA3 VPS37D HLA-DQA2 CALY SLC46A2 IQSEC2 DNAH14 CNNM2 SCAF4 RPSA ELP1 ENTPD2 PHF21B CHRNG MTHFD1L INTS13 SLC17A8 AGAP2 TAB3 AGAP3 DHX15 TENM2 ANKLE1 PKHD1 INO80 DNLZ DRC4 SVEP1 MAN2B1 EGFL6 ORC1 CELSR2 STPG1 DRC11 DCAF8L2 LAMA3 MMP19 AGMO ADGRL2 SMARCA4 LAMB2 TRAF2 TET1 TNS3 UBAP1 KAT2B BIN1 TDRD9 ZNF286A DNAJC7 CLEC14A WASHC5 LONP1 GAREM2 MACROD2 CRHR1 RALGAPB BLTP3A TRIOBP KLHL42 MTPAP HTT PLXNA1 KMT2C MTCL3 ARID4A CPA1 DHX29 ZBTB49 IBA57 TSHZ1 CYBB BCKDHA SEC16A FCER1A F11R PITHD1 BCORL1 TRAPPC13 FBXW8 HDAC4 PPP1R18 SYNE1 SEC14L1 TCTN3 FAXDC2 NET1 NCAPG2 COL26A1 MAMLD1 SPTBN2 NLRP4 EXOSC10 CRYGD ENKUR R3HCC1L SNAP47 PEX19 EHHADH JMJD1C TRIM49 UBA7 ADA2 SARS2 MROH2B KCNJ6 PSMD3 PDZD2 ZNF66 TRPA1 ESRP1 AFF2 CRY1 CLEC3A COL18A1 GCK DYNC2H1 TGS1 PROB1 IGFBP2 BBS12 SLC4A7 GAL TOP2A DDHD1 PRAME SLC9A3 KIF22 FBRS GLI1 ARMH1 BRINP2 RARS2 MBOAT1 PHC2 SEMA3A KSR1 SCFD1 ZNF234 CETN2 CELF2 H4C3 NLRP10 LSM2 TMC2 SLAIN2 COQ8A TRA2B QRFPR DCAF8L1 PIBF1 NUS1 NOP9 CCDC171 ZC3HAV1L GPATCH11 URB1 NCAN HLA-DRA CHGB FAM171A1 HNRNPU ATG13 KCNMA1 CENPN MAP2K2 CARNS1 CCDC154 LY6G6D SULT1A2 ST3GAL5 OTUD1 SLC44A4 TMEM63A SLC9C2 CCT6A DEFB118 ERCC2 PACS2 TMEM43 RSF1 ANKRD34A EML1 NRBP1 AVL9 CHD8 SLC6A3 SACK1B RGSL1 HTRA1 HID1 NLRP2 SLC25A51 MIGA2 RAPGEF2 SLC50A1 BCAM CCDC32 GRIN2A FAM193A TMEM67 SLC9B2 PTPN22 PRPF40A ZNF106 CTC1 GNE ZNF384 PDS5B ARHGEF39 PCSK6 DRD5 AKAP1 ECE1 LPCAT1 XIRP2 DUSP1 TAB1 VWF PPP1R12B TRIM73 CLIC6 LLPH TAL1 ABCA2 ZNHIT6 L3MBTL1 ARHGAP40 SRGAP2 VIPAS39 MPP1 SIGLEC16 TNFSF4 FADS2 MRE11 CYP2C18 HMGN1 OTOGL AHNAK2 ZFYVE26 TOX3 SOHLH1 MIER2 ESYT3 ATAD5 CHUK GRIK2 MARCHF10 GRIA4 IYD STRBP GRIN2D SLC44A1 H4C2 MDGA2 SMO SLIT3 EFCAB13 CDC50A FLT1 FAM120C RYR2 VPS37A FAM209B CCM2L ADH1B AGXT TP53TG5 ADAMTS13 PARVA FOCAD CACNA1E ALDH1B1 ATP10A TEK DHX38 DGKG WDFY4 LAMB3 ANXA9 MBOAT7 WDR46 INTS2 BEST1 SYNM PDE6A CIITA LOXHD1 VMA12 PDHA1 FOLH1 ZFP57 ITIH4 SERPINB5 DSEL SLC16A9 MCM4 UQCRB ABCF1 SMC1B PRR12 DNAH2 SCGB2B2 METTL22 ILDR1 DST IRF8 SUCO HSPA9 GALK1 CKB RFPL4A CEP68 NAA16 HMGA2 TRIM69 WDPCP ZNF285 TRIM10 DHX30 GGT5 LYPD2 KBTBD3 SEL1L2 DENND2A DNAH9 RHOF ADGB NPSR1 RO60 ELL CEBPB PGAP3 OPHN1 NSMCE4A KRT77 RERE UPF1 SYCP2L IFNAR2 RPRD2 CCL20 B3GNT6 PDE4DIP IMPDH1 RIPOR2 FGD1 LIX1 TSPAN13 TMED3 RNFT2 THPO ARFGEF3 MORN4 GARIN5B MCMBP SMC4 ZNF804A FARS2 UBA6 ESR1 CD8B2 PPP1R12C DSG1 ATL2 COL6A5 KAT6B WDR82 TONSL DOC2B FAM120A HDHD3 PTX4 ANO6 SMC5 CELF3 NFKBIA GSDMD NALCN SKOR1 OTOA VCAN DNAAF1 NELFA PET100 PLIN2 ANXA11 NRROS MROH1 IL2RB NKAIN4 NUTM1 ICOSLG CYP4F3 NFU1 SIRPB2 HSPA12B KRT27 JARID2 PTGR1 EFNB3 SRSF5 PTPRB EOGT LTA DCLK2 CEP112 ROMO1 DNA2 PDGFB LINGO4 SCARB1 ABHD17C SH3RF2 DGCR8 UNC79 ERBB3 PAX3 SUV39H1 FLNC AFAP1L2 ZBP1 FRYL FEZF2 SDHC CERKL KLC1 MMP7 UBR2 TEAD3 ABHD13 RAP1GAP2 RGL2 ZNF182 SAMD9L DECR1 CCT8 RUBCNL MAPK12 CNOT1 MIB2 NHSL1 PDIA2 DCAF11 TGFBR2 MEIOB LRTM3 PFKFB1 ABI1 TOR3A WIPF1 SLC8B1 FREM1 MCM5 KIF2A FRY RSPH6A TMEM184B STX5 RBBP8NL TBC1D10A CDK11B UAP1 SLC14A1 CPED1 IL17RA KCTD12 TERF2 ZBTB44 ADAM33 ZC3H3 DIAPH3 ARFGAP2 A2ML1 EPHB1 SNX29 MYH14 NAA15 CHST6
Column: CAS-110-1760-s002.xlsx-Table_S2-Unnamed_176
Caption: clearly belonged to the chromosomal‐stable type, whereas group C showed high chromosomal instability (Figure **S1**)  Click here for additional data file

Genes (1834): RFPL2 SNX31 GDE1 ASPRV1 ATP7B AFF2 ANKRD11 OSMR ERICH3 BLTP2 PGM3 ODAD4 PRDM15 TMEM213 CRLF1 EBF3 RP1L1 ARHGEF10L RBFOX3 FYB2 MAN2B1 USP2 CYP2U1 RALGPS1 KIAA1586 MAGEB4 IRS2 ELP2 ADCK1 ZNFX1 RIPK3 FOLH1 NOP9 CATSPERG FIG4 TCF20 MTFR2 CNTN2 KATNAL1 CHRNA9 MFHAS1 FLG2 CFAP54 CD79A RGS12 ASB15 CADM4 MCM3AP CYTH1 AK9 CACNA1C SPHK2 FIGN SPAG1 TARS1 APEX2 F10 TRIM25 ADRA1A COL1A2 C17orf75 RYR2 PKHD1 MDN1 TBC1D2B HERC1 BCKDHB ARMC9 PTPRG NLRP14 RUVBL1 TEX11 SGIP1 NRXN3 FAM193A PHC2 MYH7 ARRB2 PON2 RHBDL3 ZNF711 ZNF318 MTMR12 DST USP20 GNE ARHGEF26 KIRREL3 EFCAB13 FBXO11 CARS1 BCLAF1 SH3RF2 ECE1 C9 WDR97 ADAM30 MIB2 RB1 PRODH TTC6 XRCC2 CDH2 RTL3 RUNDC3B TRIM2 DLL1 ZNF653 VAV3 RNF34 SERPINI2 MAGEA8 HECTD3 TASOR2 SETBP1 OR2L3 POC5 RFPL4A ZNF112 ZNF461 EME1 ADA2 KIF1C SPAG9 CCDC180 BAZ2A NKTR SYTL2 UBC PI4K2B ABCD2 PLEKHN1 DNAH1 AGL OR4K15 ATP8B3 CENPP DNMT1 SIN3A RHCE IFRD1 ABLIM1 COMMD2 SLC9C1 ITGAL KLHL17 HJV PRB4 DZIP1L VGF ZNF517 IRF2 IBA57 PTPRC GPR32 SYN1 ETAA1 JAK1 MAP2K2 PM20D1 NFATC3 TTLL7 DRC4 IQGAP2 NCOA3 FSIP2 SLFN11 QPCT AFAP1 DSEL RACK1 ASRGL1 JAKMIP3 LRRC34 RHOJ IFNAR2 LALBA PET100 PLS1 ADRA2A SEMA6D ERCC2 BPI PBRM1 BAIAP3 KIAA1549 MAP4K5 ERG EGLN3 TRIM10 BAG2 SRM MRGPRF FUT7 CDKN2D ADGRV1 MARCHF6 MOV10 INTS13 RASA4 MAP2K3 SENP2 FAM222B UNC80 ALPP GPR101 FRMPD4 ZNF492 SLC12A7 SMARCA5 QTGAL SNTB1 AKAP11 OXR1 SMC1B SVIL KCNJ2 HLA-DRB1 MVD MGAT3 PSG11 ADAMTS14 KDM4C LRRTM3 IL2RB BRWD1 ADCY10 RP1 DDX10 POLR2A PRAMEF2 ANGEL2 DNM1 THADA BRAT1 GRIK2 H2BC26 SMG8 TEAD3 SUDS3 SLC35B2 C5 PPARGC1A COBL LACTB2 SARS2 ZNF814 CACNA1H NAGK TRIOBP DSCAM FIBIN ZIC4 PCF11 HSD3B1 SEMG2 TRPC4 CDT1 MTUS1 ZNF516 CRY1 INSM1 PHLDB2 AP3S1 MRE11 LTB4R2 VEGFC POF1B LATS2 PDZD2 NLRX1 CRYBG2 GTF2F1 CCDC190 RBL2 ANAPC1 CYBB DDX56 OCRL NLRP5 NUS1 ARNT ANO10 NALCN TENM2 NDUFB9 AMN TCAIM PAQR8 ANO1 DMRT3 FBXW8 THNSL1 VWA3B HES6 ARHGAP12 KCNT1 MAPK12 SIGLEC16 RASEF BEAN1 MPLKIP CACNG3 PDS5B KIF7 C9orf72 MACF1 OR52A1 ENAM C1orf94 MINK1 SCFD1 BNIP1 CHL1 WDR87 SLC8A2 UBASH3B LDAH CYP20A1 CLVS2 PRSS58 CROCC2 GPER1 CSDC2 MANF NELL2 SLC17A8 IQSEC3 SH3GL2 XKR4 ABCF3 TSC2 HRH1 FZD8 MUC16 CNTF FIGNL1 EOGT MC3R HMOX1 ERICH6 SFSWAP MAP3K5 DSCAML1 ZNF407 B3GNT8 DMBX1 GON4L CACNA2D2 SPEG RLF PALD1 NOSTRIN TMEM43 ZNF839 ANK1 LIX1 ABCC8 OPN5 CIMAP2 NHS TFR2 TNFSF13B DNAJC6 SETD1B LRRC27 ABCA4 MAPK8IP3 HTRA1 DEFB118 PGAP3 MUCL3 CACNA1A VXN SPESP1 ADARB2 TEN1 ATP2B1 TMEM177 GRM3 VIPR1 DLGAP4 EVX1 LPCAT4 MYH15 VPS13B RANBP17 CCSER1 RBM4B UBQLN1 ZFX DRP2 TTC34 RTTN HBP1 IFNL2 ABCA10 RNASEL EXOSC10 CPE ANO7 SLC46A2 SLC6A8 NKPD1 ZSCAN12 DNAH5 KLHL34 TAB3 PPP1R13L DEPDC7 COL5A2 TMC2 ELK1 LRP6 ATP11B FAM171A1 BAK1 ATAD3A UBE3B PUDP ZNF830 CROCC ATL2 KIF23 SERINC3 OR11H4 MORN4 SEMA4C COPE SAC3D1 THBS4 ANKRD30A VARS2 PGBD1 IHH NRAP FAM111A TRPM2 NFE2L2 RGMA RANBP3L ACACB LYST ZNF256 VWA5A MCM10 RASAL2 GYPC BOD1L1 MCM6 SLC5A12 COX6C TAS2R19 DAZL PRPF4 HAUS7 BIRC7 MROH2B TCHH FSCB SLC12A6 HDAC2 KIF1A TENM1 XKR9 LRCH3 SLC35A5 NRXN2 EOMES CR2 SLC28A1 AKT1 SH3GL1 ELAVL2 FADS2 RBMXL1 KCND1 LRWD1 ZNF570 ABI1 TIMP4 CNR1 CSPG4 TMPRSS11A RBMXL3 CLU GRIA2 TUT4 KRT8 H2AZ2 DERL1 KDM1B COL7A1 CSRNP2 NDST3 KIF22 TEK LRRC14 LARGE1 EGFL6 DHRS4 TBC1D9 DSG1 BMAL1 ITPKC KCNK12 ARHGAP9 MYO7B THSD4 MST1 HELQ ACVR2A B3GNT2 RPL26 CDC42BPA COG5 ACP7 BRD2 MAP7D2 ITIH4 ARFGEF3 ARMC3 PIWIL2 CALCOCO2 STAT5B NPAS4 CACNA2D4 COL19A1 PLEKHH3 NUTM1 BRIP1 ZNF493 LRRC53 XIRP2 ACTN1 C8A CKAP2 PIP4P2 RNASE11 MDGA1 UNC93A VPS37C FAM180B KCNH3 MAST4 PZP ERICH4 NEK4 TNR UQCRFS1 SPTAN1 SRF PCDHGA5 NTF4 DNASE1L3 ZNF398 SHANK3 EGR1 TLR3 FER1L6 ZNF646 DIO2 DPP4 NLRP10 WEE1 STAB2 TREX1 CD8B NCOR2 JARID2 ALDH1A3 MIER2 HRAS ZFP91 NCAPD2 FBXL5 ICOSLG CFHR2 DENND4B AKAP9 LIPI PDIA2 SMIM34 ABCA9 PLEKHM1 FGA HSD17B6 DNAH17 SV2C OR5I1 CRP PDLIM4 MPG OR5B12 SYNJ2 SERPINB5 DLG2 S1PR5 MAD1L1 TTN ANLN KRT40 PHF21B INSL6 FGFR4 CFAP45 SCN1B TSPAN11 TLR1 BSCL2 TARDBP SLC22A4 GEMIN5 TRIM27 CACNA1B UNC5D ANKRD62 ANGPTL2 LIN9 NAB2 TEX2 SCN5A MMUT ARHGAP31 GLI2 ZNF462 SYNE1 ING1 SYT8 KCND2 KMT2C ABCA13 TREML1 CBLN1 CRTAM DOCK2 PRR11 VPS16 TMEM145 VWA3A ABI2 LARP4 TOP2A MDGA2 KMT5A PPTC7 SLC17A9 FANCM POM121L2 SOHLH1 LRP5 RGS3 AHNAK2 DCTPP1 MTTP SEC16A PRPS1L1 SIN3B TUBG1 OR5L2 PRDM13 ZNF556 TMEM144 SYCE1 SMC5 CACNA1I B4GAT1 VIT BBS12 IL1RAPL1 PLXNB2 VSIG2 IGBP1 ITGB4 EXOC3L1 MUC13 FRMD4A CDKL5 PLCG1 FASTK CHIT1 LYSMD4 EPHA6 APOB IGSF10 MRTFA PCLO STAG3 SAMD9L AIM2 PPP1R18 TAF12 KIAA1614 NELFA NEB FGF11 RHPN2 RGS22 PSG6 WNT11 MMP13 TAF1L CFAP74 POLR2L UBE2O NID1 PGAP1 TCERG1 GYG2 ADORA1 ZNF366 KICS2 SGK3 B3GNT5 RAI1 MAN1C1 SNTG1 SNPH DALRD3 GABRR1 ABHD3 FRAS1 HECTD4 ADGRG4 PIK3CA TOP3B MACROH2A1 CHRM5 PHKA2 CNGA2 CSMD1 CHD7 PEX5L TFEC CLEC18A ACVR1C NACC2 BTN2A2 GOLIM4 TUBA3D SBNO2 MAPKAPK5 KCNG1 MYC HAT1 ERBB2 DLG1 ARHGAP39 PTPRN RGS7 NEK11 ABCF1 MYCBP2 ZMAT1 PCDH15 ADNP CLRN1 CORO2B PDGFB TACC1 PKD1L1 MOV10L1 SPEN RBM19 PRDM2 LZTS3 RANGAP1 FGF18 ZSCAN5C PAX3 MAPK13 CDK2 MS4A10 TRIM24 GRM1 MID2 DNAH8 MARCHF10 TCN2 CACNB2 CIART SMAD3 TRIM54 RMP64 PRRC2C ABT1 UQCRB TCTN3 GCNT7 FRMPD2 GALNT17 TRPM6 TAL1 HMCN1 NEK8 CACNA1G TRPV2 ERCC6 TP53TG5 OR51G2 CCNP STKLD1 FOXO1 PIAS3 ADGRB1 DSC1 PTH1R NICOL1 TSHZ3 SEH1L DGKZ PDE4DIP SMTNL1 COL9A2 GSPT2 THSD1 RBFOX1 OXCT1 PDS5A FKBP3 TOR1B SMO TRIM67 HPS5 STARD7 KRT25 OAF SLC6A3 ATG2A GPRASP1 SERAC1 AOC3 BRCA1 USF3 CDC42BPB PPFIA3 DYNC2H1 SLC67A2 ZNF569 DOCK8 MYO15A ALG13 HSPB3 SEZ6L2 SPATA6 IGFN1 ARAP1 STARD5 AKAP6 KNL1 ANKRD6 TACC2 ATG13 CMYA5 PDZD4 UTP20 HK3 SLC6A16 DHX58 SLC17A3 UNC13C UNC79 NSUN7 CHD8 MUC4 CTNS OSBPL11 SLC5A1 LRTM2 PSMD1 PPEF1 BRDT PCDH12 ADAMTS16 MATR3 DEPTOR AIPL1 PDXK CLCA1 CRTAP RBL1 FLG DPH5 QRFPR PPM1L MUC6 LRRC49 PRKDC ASCC3 AK2 SMCR8 BCL2L11 TAS2R1 SLC22A6 HLA-F SOCS5 NGFR SMARCC1 CYP26B1 CCDC175 RSF1 ARRDC2 SEC23A BANK1 UTRN ARFGAP2 CEP72 NSMCE1 MCMBP UPK1B TP53 ZNF236 GOLGA1 AFG2B MSH4 C5orf34 SP8 SLC12A5 SMAD4 ACP3 PHC1 ANKRD35 EFTUD2 KBTBD3 PLEC VTI1B OTOG EPHX4 PAK1 WDFY3 MRTFB CEP68 KPNA1 DCHS1 ZFP90 EPHB1 MAB21L4 PPP1R14C DIP2B SLC22A10 R3HCC1L STK17B ASH2L STAB1 ACAP3 ATXN2L ZNF331 PSMA8 NHSL3 AHDC1 PLAG1 VNN2 ALPG TNN IGDCC4 GPR85 ARHGAP45 HOXC11 TMEM86A PCNX2 WLS PAX6 PCDHGB4 IDH2 TMEM41B ANGPT1 ARG2 RAB5C RSRC2 ABCC12 MAMDC2 CGNL1 ORC1 CHST12 VMA12 YAF2 PRDM16 ZNF574 TRIP12 GGT5 TNS3 STUB1 RUNX1T1 C3orf52 SDK1 COL22A1 PIKFYVE ANKRD45 PRRC2A ZNF846 ERO1B RAPGEF4 HECW2 BCAM AEBP2 CLTC TRPM3 ICE1 ESRRA HDHD3 ADRA1D NCBP2L LILRA4 USP6NL PLXNB1 COL14A1 ATRN SEPTIN11 CHRNG ADGRA3 APOBEC3G GABRG3 SELENOV RPGRIP1 PPM1E EPHB4 PSMD3 BSN LRP2 FOXRED1 USP6 AR CSDE1 MXRA5 GULP1 LSAMP SERTAD3 COL5A3 NEDD4 SLC6A5 DLC1 FAM227A NAXD OR4E2 ANP32D IGLL1 LIPE RIPOR2 TPK1 ZMAT3 EIF2B5 AP3D1 DCAF7 ZNF541 ACAN ARID1A WNK1 DNAJC12 WDFY4 DLGAP2 ITGB2 TOX3 ZNHIT6 SLC9C2 OR10H1 PADI2 NOP53 EFR3A ZNF233 IGF1R USP15 ACTN2 RRP1 LRTM3 CDK19 GTF2E1 ZBTB49 KIF26A HIPK1 ZNF215 SMC4 CELSR3 TSPAN17 MYG1 ELP1 ZNF219 ZNF675 KRT24 NOP2 PTPRO GRM5 DCAF12L2 RANBP9 BICRA SPTBN2 IYD CRB2 TESK1 SYTL4 CIITA TRIM69 ZBP1 CYP11B1 IGFBPL1 CKAP4 ANKRD36C TLE4 NALF1 KANK3 SH3KBP1 KIF14 HNRNPR SF3B1 PDCD6IP PRAME CIROZ HYDIN PAXBP1 CABP7 TTC39A TTLL10 DEPDC1B ASH1L APPL2 TP53BP1 ATM LGR6 CACNA1E CC2D2A TTC9B ATP10A FLNC YTHDF1 C1RL PABIR3 CBS ZFP62 DYSF CCNL1 CYP4X1 FAM110A FOCAD HS3ST6 FBXL13 PDE6C CDC50A KIF26B IMPG2 TRMT5 WDR54 TMEM135 RPTOR OR4M2B DNA2 ZNF142 HS3ST1 ICAM5 METTL27 CRHR1 STAG1 HECW1 SHMT1 LAMA5 TRIM58 MAGEA6 CCDC125 HIPK4 FBLN2 PROB1 MLH3 ASIC4 ZNF688 PLXNB3 HEY2 MAGEB17 SKOR1 CDH6 CSN1S1 MBD4 IQGAP3 NEMF HLX PDE1C CEP126 RNF213 MYH2 ZNF384 CCDC182 LTK NSMAF RABGAP1L IFT122 SCAF1 OTOF FMN1 OR6C70 CDH17 PYHIN1 TAF6L FNBP1 PNLIPRP3 GAB4 ATP6V0A4 ZFHX4 ALKBH6 LHX3 TPBG ARHGEF40 SARDH EFHB PUM2 LIPH FAM194C DTX4 RNF43 TBC1D1 TREM1 KIF21B TRIM9 CLCN3 PTPRF PALS2 DOCK11 OR10J1 ZNF785 ZNF214 EYS U2AF2 SHANK2 DNAH6 EML2 SAAL1 CCNT2 CUEDC1 SYMPK USP47 MAGI3 ANPEP STK11 FRYL OR6C1 RBM42 FOSL2 SETD2 ZNF451 LRRC3C CSNK2B MCM5 EIF3H VPS13C RNF19B GRM6 MYO6 RPGRIP1L LRRC56 DRC11 ZNF45 DDX11 LENG1 AQP10 SMARCAL1 TRIM45 RARS2 FANK1 CNNM2 CYP2D6 CFD OR6C68 MFRP CITED2 FBXW5 CETP ERC1 ETV5 OCA2 CPXM1 NBPF6 GBP1 SIX6 SHROOM2 SF3A2 CNTNAP1 STRBP HCN1 LRRC1 PTPN21 MAN2C1 HTR2C MBOAT1 RPH3AL MALL B4GALT3 SAXO6 ENGASE HIVEP1 CCDC40 UMPS USP49 STYXL2 RNPEPL1 SH2B1 RTL9 SSTR2 SLC45A3 ST6GAL2 AP5M1 BLTP3A CHST14 CYP2B6 ABHD17C DDX43 TBC1D8B SMARCA4 PLXNA1 OR4A15 TLE3 ENAH ZNF182 CHST2 ENKUR C1QTNF5 TMC3 CREG2 MYRF IQCE GRK3 ARFGEF2 NCF2 NOTCH2 ZNF551 ARSK TAOK2 KRT73 LDLR WNT10A TRIM49 GRIN2A SEC61A1 RHOT2 N4BP1 SLC6A6 DMRTB1 PCDHGB7 ADGB CDKN1B OR51Q1 MIGA2 AFG2A ARF4 CCDC13 SLFN5 GNA15 KLHL36 P3H3 MADCAM1 KRT27 PDLIM3 RPRD2 EXOC4 POLR2K MST1R H4C3 USP9X ZAN SLC35G5 SKAP1 CDK5RAP2 PTPRB B4GALT7 BTNL2 HSPA6 FREM1 TBC1D26 HSPA1B PLD5 ERCC6L MTCL3 JMJD1C ATP2C2 PAN2 ABHD10 ADGRF4 IFNA6 TLL1 RNF31 CLEC14A NHSL1 PRKCQ ABCB8 RORB C4orf33 CRYBA4 IGFL3 MYH14 TET1 PTCHD1 SUPT6H LIFR ZNF536 BTAF1 ABTB3 ZNF775 DHX30 UBR5 PCYOX1 PIK3CD SYT15 ALDH1L2 WDPCP FLNA PABPC5 CTC1 VNN1 KAT2B ATF6B C2CD4A SH3PXD2A BRD1 DCLK2 DNAH14 HNRNPM PITRM1 CAPN9 CTXN3 TRIM37 MGAT4D ATP6V0C BEND4 RAD21L1 BRPF1 SULT1A2 HPX C16orf54 EHHADH SEC16B KAT7 SIGLEC11 HIVEP3 TAF3 CNTRL DHX15 PPM1F KCNH8 ANKRD42 LRRK1 OR13C4 OR6F1 MEIOB PTPRU KIR3DL2 ADGRA1 ATP10D CCR4 CYP2A13 ELAPOR2 INPP5J SMARCAD1 OR2T1 NRP1 ZNF521 HERC6 RASA3 ASB17 FBN1 MAP7D3 NR2E1 DNAJC7 ADAMTS2 HLA-DOA MUC3A PPP6R1 SLITRK2 EFHC1 PLEKHA6 ADCY6 FLRT3 RC3H1 H1-2 SYNE2 OSBPL6 KRTAP13-3 MORN1 RTL1 SPIRE1 GPX5 ROBO3 NOP14 SPINK5 LAMA3 ADGRG2 CASKIN2 PHLDB1 ZC3H3 AGAP3 LRRC72 STARD9 TREM2 IRS4 PKHD1L1 PRKACB DNASE2B CACNG4 CECR2 LRRC8E C3orf38 ADAMTS13 RIN2 DNAAF6 VWA7 USP19 SIK1 UGDH OR14I1 LONRF3 CREB3L1 FAM186B LSR CPNE4 TRIO UBA6 SCGB2B2 CDC27 CDC25B PCK2 MYLK3 GMPS USP54 CERKL GCK SLC14A2 TDRD9 OR4F15 SLITRK3 TMPRSS15 RERE SNAPC4 FCER1A MTARC1 CMAS C2CD4D ZNF92 ARHGAP36 ITIH3 BRINP2 CCDC14 ABHD13 ANKS1B GDA IGFL1 SLC4A7 BSG DHRS2 GRIN2C SLC35A2 FAF1 CD164L2 LILRA1 GRHL3 LRRC66 HPS6 NLRP2 EVX2 AGR2 FBXW10 HMX3 CLSTN3 CTCF MAGEC3 FLT1 MOK MAMLD1 RNF175 ANKRD31 COL18A1 WNT4 CSMD3 MTMR1 SNAI2 ARPP21 PLOD3 CHRNB4 OR6C75 NLGN2 RPS6KA1 RAP1GAP NOL4L CDH4 OR5D18 RAD54L GARRE1 RNF133 SLC2A13 OR6P1 SLIT3 BTF3 DIP2C MYB POU2F3 ADD1 SACS JADE3 ARHGEF2 DUSP16 TOX2 ARMH1 COL4A6 ACP2 EYA1 RAVER1 PCSK6 ABCC5 GRIN2D NTRK3 ADAMTS20 TLX1 SRRM2 EFCAB8 KLHL41 TGS1 RPS6KA6 KPNA5 RAB36 DDHD1 SUCO FAT3 NSUN5 MGAT1 SACK1B FAM20A SNCAIP CLK1 FASTKD3 WDR88 WDR25 PITHD1 DGKI TF PARVA ZNF891 TTLL8 CCL11 TMEM80 LYRM1 CAMKV TP63 SYNGAP1 CRACD SPHKAP FMN2 PI4KA RFX3 CNOT1 SV2A ENOX2 INTS2 RRP7A PCMTD1 LRP1B ZC3H12D EN1 PBX1 MIOS MSX2 KCNJ11 ARHGAP28 TAT SUPT7L GNA12 SELENOO ATAD2B ARHGAP4 RAB40B TM7SF3 RGL3 LRP1 ZPLD1 EML5 NLRP4 SPTBN4 NCDN TMBIM1 LAMB4 HGFAC DNAJC4 CCHCR1 PRX GPR108 TEKTL1 NRCAM TSPOAP1 CELSR1 ATR TPTE2 ZNF572 ADGRB3 COPS5 CAPZB KCNQ5 CCDC198 CFAP69 RBBP5 CYP4F2 DDX24 USP34 GNPAT HORMAD1 KIAA1755 ZNF671 HTR2B GRID2 LRP11 FAT4 ANKRD26 RAPGEF5 ZNF275 CBFB SEZ6L CATIP VCAN ARAF RAPGEF3 IQGAP1 LRGUK KBTBD13 ABLIM3 ABCA2 DDIAS ADAMTS4 SPEF2 TRIM33 PHF20L1 FREM2 CALN1 APOBEC3D LRIG2 ADGRG3 PCSK7 ZBTB21 PCDH11X FRA10AC1 SHANK1 CCDC154 OR4C3 HIRIP3 ZNF726 RARG USP16 MAMDC4 RFX8 ANXA9 COP1 PIK3C2A C4orf54 KLHL15 FUT3 USP36 MFAP1 ABL1 DCDC2 AHR SPRY2 OR2V1 TBC1D10B WDR46 DHX36 PGF ZMYM1 GRID1 KLHL6 TMTC2 NIBAN1 DNAH3 IPO11 MYO16 SLC4A1 NCOA6 ANKRD13C ARHGEF3 OTX1 ZNF615 SRPK3 ST14 SBF2 PLEKHO1 OTUD6A SLC4A2 SLITRK1 EEA1 LRRC24 ZMIZ2 NPHP3 OBSCN SRSF1 MCOLN2 ESCO2 CCDC178 SLC25A15 SFI1 MYCN FAM209B DPP6 ADCY8 PDCD1LG2 TMEM14A ANK2 TMEM184B PHF3 SLC38A5 ZNF217 P2RY1 MERTK CCDC74A SIGLEC10 CYP4F3 LMO7 ZFYVE16 CRYGD DMD LRRC8A MBD5 DNAH11 ITGA9 CEP250 ZNF174 BMP1 MTMR8 SEMA5A CASK SEC24C DDX20 FLCN CRAT ZNF778 PNISR DCN NYX FLRT2 ZSCAN29 ANKRD60 NPHS1 SLAMF8 VIPAS39 NES BPTF
Column: CAS-110-1760-s002.xlsx-Table_S2-Unnamed_212
Caption: clearly belonged to the chromosomal‐stable type, whereas group C showed high chromosomal instability (Figure **S1**)  Click here for additional data file

Paper: PMC6500962 (part 1 of 2)
